Paper: PMC12802241
Gene lists read by software from the paper's tables and supplementary files (Rummagene). Names were converted to human gene symbols, whatever the organism studied; row order is not kept.

Column: mbio.03351-25-s0002.pdf-1-C2
Genes (13): C4A, C5, DIO2, MAB21L3, UBA7, USE1, C6, C7, CENPX, C9, ACKR2, C12orf57, C3

Column: mbio.03351-25-s0002.pdf-2-E4
Genes (17): ATP5PF, F10, F5, GPANK1, F3, ARHGEF15, BAG6, C6orf47, ELSPBP1, F8, CLIC1, F12, F2, F7, PRB3, F11, F9

Column: mbio.03351-25-s0002.pdf-4-B9
Genes (8): C9, C7, C3, C5, C2, C4A, ENPP3, C6

Column: mbio.03351-25-s0002.pdf-9-F9
Genes (10): C6orf47, F12, GPANK1, F10, MSH5, PRB3, WHR1, F11, BAG6, CLIC1
